Gene lists read by software from the paper's tables and supplementary files (Rummagene). Names were converted to human gene symbols, whatever the organism studied; row order is not kept.

Genes (288): AARS2, ABCA5, ACADL, ACTG2, ADAM22, ADAMTS8, ADGRF1, ADH6, AHCYL2, ALDH6A1, ALG10, ALKAL2, AMOT, ANAPC4, ANGPT1, ANK3, ANKUB1, AQP3, ARSD, ASS1, ATOSA, ATP12A, ATP6V1G1, B3GALT1, B3GNT7, B4GALNT2, BCKDHB, BEND5, BICDL1, C11orf96, C12orf75, C1QTNF6, C5orf34, CAPN6, CAPS, CATSPERB, CCDC102B, CCDC146, CCL21, CCNA1, CCND3, CD14, CD177, CD36, CDC14A, CDH3, CDS1, CEP70, CERKL, CFAP47, CHST9, CLU, COBL, CSF2RA, CSMD1, CSRNP3, CTNNA2, CXADR, CXCR4, DCAF15, DENND2C, DES, DGKB, DHRS3, DPP4, DUOXA1, DUSP5, EAF2, EDN3, EHF, EPB41L5, EPHA7, ERBB4, ERN1, ETV1, EYA1, F2RL2, FABP3, FAM110C, FAM124B, FAM13A, FAM169A, FAM20A, FAM221A, FBXL17, FCN1, FCRL3, FGF14, FHIP1A, FHL2, FILIP1, FILIP1L, FMO5, FMOD, FNDC4, FRAS1, FREM2, FRRS1L, FSD1L, GAS1, GAST, GCNT2, GFOD1, GIPC2, GMNC, GNG11, GOLT1A, GP2, GPX3, HABP2, HERPUD1, HEY2, HIF3A, HLA-DOB, IDH1, IFNGR1, IGFBP1, IGFBP6, IGSF11, IGSF3, IL20RA, IL33, IL4R, IMPA2, ISM1, ITGA4, ITGA8, ITGB3, ITGB8, KAZALD1, KBTBD3, KCNA2, KCNA3, KCNG1, KCNH6, KCNIP1, KCNN3, KCNS3, KIT, KLHL31, LBP, LILRB2, LIPC, LMBR1, LNX2, LONP2, LRATD1, LRRC1, LRRC17, LURAP1L, MAB21L3, MAP2K6, MAP3K13, MAP3K20, MBOAT4, MCOLN2, MCOLN3, MECOM, MEGF10, MELTF, METAP1, MIA2, MLPH, MME, MPPED2, MPZL2, MS4A6A, MUC15, MUC7, MYL5, NDRG2, NEBL, NEK10, NELL2, NFIA, NFIB, NIPAL1, NNMT, NNT, NPAS3, NPR1, NPR3, NRAP, NXPE2, OCLN, OR7C1, OVOL1, P3H2, PABPC4L, PAFAH1B1, PASK, PCDH19, PCDH7, PCLO, PCSK5, PDLIM2, PIP5K1B, PIWIL2, PKHD1L1, PLA2G4D, PLCB1, PLCH1, PLCL1, PLIN2, PPARG, PPFIBP1, PPM1H, PPP1R14C, PROM1, PRPF39, PSPH, PXMP4, RAB38, RABGAP1, RAPGEF5, RARRES1, RASGRP2, RBP1, RELN, RNF183, RNF208, RPP30, S100A3, SALL1, SAMD13, SCD5, SDK2, SEMA3G, SERPINB9, SERPIND1, SERPINE1, SERPING1, SFRP4, SHISAL1, SHMT1, SIGLEC12, SLAIN1, SLC16A1, SLC1A5, SLC26A7, SLC39A8, SLC4A7, SLC6A12, SLC6A9, SLITRK6, SMAD9, SNX30, SOX17, SOX5, SOX6, SPEF2, SPICE1, SSX3, STEAP4, SUCNR1, SULT1C4, SYNE2, SYT14, TBX1, TEC, TESMIN, TET2, TGM2, THBS2, THEM4, TIMP3, TLE1, TMEM132B, TMEM144, TMEM154, TMEM252, TNFAIP2, TNFAIP6, TNFRSF8, TRIB3, TRNP1, TRPM6, TRPS1, TSC1, TSPAN11, TTC21B, TUBB3, TXNDC16, USP53, WNT7B, ZBTB18, ZNF600, ZNF709
Column: 12967_2025_6771_MOESM4_ESM.xlsx-TableS2-Unnamed_1

Genes (293): ABCD4, ACTL9, ACYP1, ADGRD1, ADH1C, ALDH3A2, AMFR, AMY1B, ANAPC5, ARMC9, AXIN2, AXL, B3GNT2, BORA, BTBD10, BTC, C17orf67, C1orf174, CA12, CAPN5, CASK, CASP8, CAT, CBR4, CBX1, CC2D2A, CCAR1, CCDC170, CCDC30, CCDC34, CCDC71, CCZ1, CD276, CDK5RAP1, CDK9, CDKN2AIP, CDKN2C, CEP126, CEP290, CFAP263, CFAP53, CIMIP2B, CISH, CLDND1, CLGN, CNEP1R1, CNOT7, COG6, COMMD3, CPE, CROCC, CSNK1E, CUL4B, DCBLD2, DCLRE1A, DCP1B, DCP2, DDX21, DENND2D, DGKZ, DIDO1, DIS3L, DKK1, DLL1, DMAC2, DMTF1, DNAI3, DOK5, DPY19L4, DRAM2, DRC10, DST, DTNA, DUSP6, DZIP1L, DZIP3, EBF1, EED, EFCAB11, EID2B, EIF2AK3, EIF4A2, ELL2, EML4, ENPP5, EP300, ERBIN, ERICH5, ETV6, EXT2, FAM133B, FANCG, FAT1, FCGBP, FIGNL1, FIP1L1, FOXK2, FZD3, GARIN5B, GDE1, GKAP1, GOLM1, GOPC, GPN1, GRIN3B, GRN, H1-0, H2AC20, H2AZ2, HES1, HLA-B, HLA-C, HLA-G, HLTF, HMOX2, HNRNPA3, HOXC4, HSPA1A, HSPA1L, HSPH1, HYCC2, IFT54, ILKAP, INTU, ISCA2, KCND3, KCNMB2, KDM6A, KIF3A, KLHDC9, KLHL17, KLHL3, KMT2B, KRABD4, KYNU, LAMA3, LPAR6, LRR1, LRRC10B, LRRC14, LSM14B, LUC7L3, MAGI3, MBD4, MBTD1, MDH1B, MNAT1, MNS1, MOK, MRPL45, MYB, NANOS1, NDUFB4, NDUFB5, NGLY1, NLRP1, NLRP5, NONO, NOTCH2, NPB, NR1D2, NR5A2, NTAQ1, NTRK3, NUP62CL, OGN, OGT, OMA1, OR52I1, ORC4, ORMDL1, OXSM, PABIR2, PALS1, PAN2, PBX4, PDSS2, PIBF1, PIK3C2B, PJA1, PLEKHA1, PNISR, PNRC1, POC5, POM121C, PPA2, PPID, PPM1D, PPWD1, PRDM10, PRP4K, PRPF38A, PRRG3, PSMA1, PSME4, PTBP3, PTGIS, QTRT2, RBM43, REEP5, RICTOR, RNFT1, RNPEP, RWDD2A, SDCCAG8, SENP7, SERPINF1, SETD4, SHISA3, SIX1, SLC1A2, SLC1A3, SLC22A15, SLC2A8, SLC34A2, SLC35A2, SLC39A2, SLC3A1, SLC7A11, SMAD9, SNX14, SOS2, SP3, SPAG16, SPAG17, SPAG6, SPATA7, SRF, SRRT, SS18, STAT3, STK16, STK33, SYCP2, TAF7, TAS2R40, TASOR, TDP2, TDRD7, TEF, TES, TMEM168, TMEM204, TMEM215, TMEM25, TMEM54, TMEM68, TMX2, TNFRSF25, TNPO3, TNXB, TOGARAM1, TOM1L1, TOMM5, TRIM59, TRIOBP, TSC2, TSGA10, TSNAXIP1, TSPAN6, TUG1, TWF1, UBA52, UBE2Q2, USP15, VWC2, XIAP, XPO1, ZBTB49, ZC3H4, ZDHHC17, ZFR, ZFYVE21, ZMYM6, ZNF254, ZNF257, ZNF404, ZNF415, ZNF425, ZNF487, ZNF492, ZNF493, ZNF550, ZNF558, ZNF718, ZNF721, ZNF730, ZNF738, ZNF813, ZNF83, ZRANB2, ZSCAN31, ZYG11B
Column: 12967_2025_6771_MOESM4_ESM.xlsx-TableS2-Unnamed_2

Genes (528): A2ML1, ABCA2, ABCG1, ABL2, ABO, ACKR1, ACTA2, ACTB, ADAM19, ADAMTS4, ADAMTS7, ADARB2, ADD1, ADORA3, AFDN, AFF1, AGAP1, AGT, AIF1L, AKAP9, ALCAM, ALDH1A1, ALDH3B2, ALG1, ALKAL2, ALOX5AP, AMD1, ANAPC1, ANK3, ANKRD36, ANKRD36B, ANP32A, ANXA2, AP1S3, APMAP, APOL4, ARHGAP32, ARHGEF26, ARL17B, ASCL5, ASPN, ASS1, ASTN1, ATF6B, ATP13A4, ATP2B2, ATXN3, AVP, AVPR1A, AXIN2, BAIAP2, BCL11B, BDKRB1, BIN2, BIRC3, BMPER, BNC2, BRINP2, BRK1, BST2, C20orf96, CA12, CA4, CABYR, CALCRL, CALHM6, CAPN6, CAPS, CASKIN1, CAV2, CBLC, CCDC71, CCDC80, CCL23, CCNYL1, CCSER1, CD109, CDC14A, CDC14B, CDC25B, CDC5L, CDH13, CDH16, CDKN3, CDR2L, CENPH, CENPU, CENPV, CERKL, CES1, CES4A, CHN2, CHRDL1, CHRM2, CHRNA6, CHST11, CHST4, CIZ1, CKAP2L, CKMT2, CLDN22, CLDN24, CLIC3, CNIH1, CNN1, CNST, CNTNAP3B, COL23A1, COQ3, CPT1A, CPVL, CPXM2, CRYBG2, CTHRC1, CTSC, CTSZ, CWH43, CXCL10, CXCL11, CXCL12, CYP26A1, CYS1, CYSRT1, DAPK2, DCDC2B, DHX9, DLG5, DNAH9, DOCK5, DOK5, DRC1, DUOX1, DUOXA1, DUSP2, DYNLT4, DYTN, EDA, EDNRB, EDRF1, EEF1A1, EFEMP1, EHF, EIF3C, ENC1, ENPP3, ENTPD8, EOMES, EPHA3, ERBB4, EVX1, EXO1, EXOC8, F13A1, FAM107A, FAM107B, FAM110C, FANCD2, FBRSL1, FGD4, FHAD1, FLRT3, FMO5, FOLR1, FOLR3, FOXB1, FRYL, FUS, FXYD4, GALK1, GALNT10, GAS1, GATA2, GBP1, GEMIN2, GFRA1, GIMAP2, GJA1, GLIPR1, GLT1D1, GLYATL3, GMPR, GNG4, GPR68, GRHL2, H4C3, HAPLN1, HECTD4, HES5, HGD, HNRNPA1L2, HNRNPAB, HNRNPH3, HNRNPLL, HOMER2, HOOK3, HOXA6, HOXB3, HOXB8, HSD11B2, HYDIN, IGSF9, IKZF2, IL1RN, IL20RA, IL2RA, IMPA2, INHBA, INSYN1, IRF6, JAKMIP2, JUP, KCNAB3, KCNC3, KCNMA1, KDR, KHDRBS3, KIAA1671, KIR2DS2, KLHL13, KLHL31, KLRC1, KLRC3, KMT2E, KRT31, KRT8, KRTAP19-5, LATS1, LCN12, LDHA, LEFTY2, LENG9, LGI2, LGR5, LOC100652777, LONRF3, LPAR3, LPCAT1, LRRC1, LRRC2, LRRTM1, MAB21L3, MAML3, MAMLD1, MAP2K3, MAP2K6, MAP4, MARCHF5, MARK2, MAT2B, MCC, MCOLN2, MECOM, MED18, MEGF10, MELTF, MFAP4, MFSD6, MGA, MGP, MIA2, MICAL2, MIER3, MINPP1, MLPH, MME, MMRN1, MOB1A, MOGAT1, MON1B, MPPED2, MPZL2, MROH1, MS4A6A, MSL1, MSLN, MTARC1, MTHFD1L, MTUS1, MUC1, MUC13, MXI1, MYADM, MYH14, NAA16, NAA60, NADK, NAGA, NALF2, NBEAL2, NCAM2, NCOA4, NEBL, NECTIN4, NEK10, NFIA, NFIB, NIPAL1, NKAIN1, NKAIN3, NKX2-1, NLRP2, NNAT, NOS1, NPR3, NR4A2, NRCAM, NTRK3, NUP153, OAS2, OCA2, OR2M7, OSTCP2, OVOL1, PALM3, PAPOLA, PAPSS2, PARG, PARP8, PAX2, PBX2, PCDH1, PCDH17, PCSK1N, PCSK6, PDE6A, PDPN, PDZD2, PDZD8, PDZK1, PEA15, PENK, PEX5, PGAM2, PGBD5, PHF8, PHLDB2, PIMREG, PIP5K1B, PITHD1, PITPNM3, PIWIL2, PKHD1L1, PKN2, PKP2, PLA2G10, PLA2G4F, PLCB1, PLCXD3, PLD5, PLEKHG4B, PLEKHM1, PLPP4, PNMA1, PNMT, POLE2, POSTN, PPARGC1A, PPP1R1A, PRAG1, PRAME, PRB3, PRKAG1, PRKAG2, PRL, PROM1, PSAT1, PSG6, PSMD10, PSMD14, PTBP3, PTGS1, PTGS2, PTK6, QTRT1, R3HDM4, RAB11FIP4, RAB1B, RAB27B, RAB32, RAB38, RABGAP1, RABGAP1L, RAD51AP1, RALBP1, RANBP17, RAPGEF6, RASGRF1, RBM3, RBM47, RC3H2, RGS20, RGS7BP, RGS9BP, RNASE6, RNF183, RNF32, ROCK2, RPL7, RRM2, RSPO3, RUBCNL, SACK1B, SCARF2, SCGB1D1, SCGB1D2, SCGB1D4, SDHC, SEPTIN9, SERHL2, SERPINA4, SERPINA5, SFXN5, SH3RF2, SH3TC1, SHROOM3, SIDT1, SLAIN1, SLC13A1, SLC16A6, SLC23A1, SLC25A29, SLC26A7, SLC34A2, SLC38A2, SLC39A14, SLC39A2, SLC43A1, SLC43A3, SLC46A2, SLC4A7, SLC6A2, SLC7A4, SLC7A7, SLITRK5, SMAD9, SMG5, SMIM24, SMIM5, SMTNL2, SNCA, SNX10, SNX30, SORBS1, SORD, SOX6, SOX7, SP9, SPATA13, SPATA21, SPC24, SQLE, SRRM2, SRSF6, SRSF7, ST3GAL6, STEAP4, STOML3, STON1-GTF2A1L, STX19, SULT1E1, SULT2B1, SUPT16H, SUSD4, SYT11, SYT14, TAS1R3, TCF7L1, TCP1, TDRD9, TESMIN, TET2, TFCP2L1, TFPI2, TGFBR3L, TGM2, THEM4, TLDC2, TLE1, TLR5, TM7SF2, TMEM144, TMEM35A, TNC, TNFAIP6, TNFRSF13C, TNFRSF1B, TNNC1, TNNT1, TOMM20L, TOP1, TOP2A, TP53INP1, TPM1, TRIB2, TRIM46, TRPM6, TSC2, TTC21A, TXNDC16, UCHL1, UGT1A6, UNC5B, USP33, USP53, VCAM1, VDAC3, VEPH1, VIPR2, VIRMA, VTCN1, WASF1, WASHC2C, WFDC2, WHR1, WHRN, WLS, WNK4, WWC1, ZC3H11A, ZC3H7B, ZDHHC11, ZMYND11, ZNF329, ZNF354C, ZNF436, ZNF532, ZNF750, ZNF783
Column: 12967_2025_6771_MOESM4_ESM.xlsx-TableS2-Unnamed_3

Genes (828): ABCA5, ABCA6, ABCB9, ABCC3, ABCG1, ABLIM1, ABLIM3, ACADL, ACADSB, ACAP1, ACKR1, ACP3, ACP6, ACSL3, ACSM3, ADAM23, ADAMTS8, ADGRL2, ADH1A, ADIPOR2, ADK, ADRA2A, AEN, AFG2B, AGR2, AGTRAP, AHCYL2, AHNAK2, AK9, ALDH18A1, ALDH3B2, ALDH6A1, ALOX5AP, ALPL, AMER1, ANG, ANK3, ANKRD20A1, ANKRD35, ANO10, ANO2, ANXA3, AOX1, APBB1IP, APOBEC3H, APOL4, AQP3, ARHGAP9, ARHGEF19, ARID5A, ARL9, ARMCX4, ARSB, ARSG, ASCL2, ASRGL1, ASS1, ATAD2, ATF7IP2, ATG16L1, ATP12A, ATP1B1, ATP6V0E2, ATP6V1G1, ATP6V1H, ATP8B3, BANK1, BARD1, BATF3, BCKDHB, BCL2L10, BDKRB1, BICD1, BIRC3, BMP6, BOC, BSN, BTAF1, C15orf62, C1QB, C1QC, C1QTNF1, C1orf116, C2, C2CD4A, C2orf15, C4BPA, C4BPB, C5orf46, C7orf57, CA13, CA2, CACNA1B, CADM4, CAPN6, CATSPERB, CBLC, CBLN4, CBR3, CCDC110, CCDC146, CCDC149, CCDC3, CCDC9B, CCL14, CCL21, CCR1, CD163, CD163L1, CD209, CD247, CD300A, CD33, CD37, CD38, CD4, CD48, CD53, CD55, CD68, CD7, CD96, CDA, CDC14A, CDC14B, CDC7, CDH13, CDYL2, CEMIP, CEP70, CEP85, CES4A, CFB, CHAF1B, CHRNA6, CHST4, CITED4, CKB, CKMT2, CLCN5, CLDN22, CLEC4E, CLIC3, CLSTN2, CMYA5, CNFN, CNKSR3, CNR1, COBL, COL17A1, COL23A1, COL28A1, COL9A2, CORO1A, COTL1, CP, CPA3, CPLANE2, CPT1A, CPXM2, CRACD, CRACR2B, CREB3L1, CRISPLD1, CSRNP1, CSRP2, CST1, CST4, CST7, CTNNA2, CTSC, CTSE, CTSW, CX3CR1, CXCL12, CXCL14, CXCR3, CXCR4, CYB5A, CYB5R2, CYP26A1, CYP2J2, CYP4V2, CYSLTR1, CYSRT1, CYTH4, DAPK2, DCPS, DCXR, DEGS2, DENND2C, DEPDC1B, DHCR7, DHRS3, DHRS7, DIPK1A, DIPK1C, DLX6, DNAI7, DNER, DOCK8, DUOXA1, DUSP5, DYNC1I1, DYSF, EAF2, ECE1, ECHS1, EDN3, EFNA1, EIF4E3, ELF3, ELP3, EMILIN3, ENG, ENO2, ENPP3, ENTPD3, ENTPD8, ENTREP1, EOMES, EPB41L4B, EPHA1, EPHB3, ERP27, ETFRF1, EVA1A, EVC, EVI2B, FADS2, FAM110C, FAM110D, FAM124B, FAM13C, FAM20A, FAM3C, FASLG, FBLN5, FBP1, FCER1G, FCN1, FETUB, FGB, FGD6, FGL2, FGR, FHL5, FILIP1, FILIP1L, FMO5, FNDC4, FOLR1, FPR3, FRAS1, FRAT1, FRAT2, FREM2, FSBP, FSD1L, FST, FXYD3, FXYD4, FXYD5, FZD5, GABRA2, GAD1, GADD45A, GAL, GALNT12, GALNT4, GAPT, GAS1, GAST, GFI1, GFM2, GFOD1, GGT5, GGTA1, GJA1, GJB2, GJB6, GLB1L2, GLDC, GLIPR1, GLIS3, GLYCTK, GMPR, GNG11, GNLY, GP2, GPBAR1, GPR137C, GPR15LG, GPR37, GPX2, GPX3, GRAMD1C, GREM2, GTSE1, GUCY1B1, GZMA, HABP2, HAL, HAPLN3, HAVCR2, HCK, HCLS1, HES5, HEXIM2, HEY1, HEY2, HGD, HKDC1, HLA-DMB, HLA-DOB, HLA-DPB1, HLA-DQA1, HLA-F, HLA-G, HMGCS1, HMOX1, HOMER2, HOXB4, HPRT1, HSD11B2, HSPA4L, IDH1, IDI1, IDO1, IFNGR1, IGFBP6, IGSF6, IGSF9, IKZF1, IL10RA, IL15RA, IL2RB, IL32, IL6ST, IMPA2, INAVA, INHBB, INSL5, INSYN1, IQGAP2, IRAG2, IRAK2, IRX3, IRX5, ITGA2, ITGAD, ITGAL, ITGAM, ITGB8, JAML, KANSL1L, KAZALD1, KBTBD3, KCNE5, KCNJ2, KCNK13, KCNMB1, KIAA0040, KIAA0513, KIAA1210, KIF12, KIR2DL1, KIR2DL3, KIR2DL4, KIR2DS5, KIR3DL1, KIR3DL2, KLRC1, KMO, KRT8, KRT81, KRTCAP3, KYAT1, LAMA4, LAMC2, LAPTM5, LARGE2, LBP, LCP1, LCP2, LDLRAD3, LDLRAD4, LEPR, LGALS9, LGI2, LIF, LIN7B, LMNTD2, LMOD1, LNX2, LPAR3, LPAR5, LRMDA, LRP1B, LRP4, LRRC1, LRRC26, LRRC31, LST1, LURAP1L, LY86, LYN, LYPD1, LYPD3, LYZ, MAB21L3, MAF, MALT1, MAP1A, MAP2, MAP2K6, MAP3K5, MARK1, MCU, MEGF10, MERTK, MESP1, MFAP4, MFAP5, MFSD6, MFSD6L, MIA2, MLKL, MLPH, MMP2, MMP26, MMP7, MMRN1, MNDA, MOCS1, MORC4, MPPED2, MPZL2, MRGPRF, MRPL3, MRPS2, MS4A6A, MSX1, MSX2, MTARC1, MTARC2, MUC16, MYL9, MYO10, MYO1F, MYOM1, NAGA, NALF2, NANOS3, NAV3, NBEAL2, NCF4, NCKAP1L, NCOA7, NDRG2, NEBL, NEDD9, NEFM, NELL2, NEUROG2, NEXN, NFIA, NFIB, NGEF, NIPAL1, NKD2, NKG7, NLK, NLRP2, NNMT, NOS3, NPR3, NQO1, NR4A2, NRCAM, NT5E, NTPCR, NTRK3, NUDT16, NUDT18, NUP153, NUPR1, NXPH1, OCA2, OCIAD2, OFD1, OPRK1, OPRPN, ORAI2, ORM1, OSBPL10, OSM, OSMR, OXCT1, P3H2, PABPC1L, PABPC4L, PAEP, PAK6, PAPLN, PAPSS2, PAQR4, PARVG, PCBP3, PCDH17, PCDH7, PDE6A, PDK4, PDLIM3, PEA15, PFKFB4, PGBD5, PGCKA1, PHAF1, PHB1, PHF8, PHGDH, PHLDB2, PHOX2B, PI15, PID1, PIK3C2G, PIK3R6, PILRA, PINX1, PIWIL2, PKHD1L1, PKP2, PLA2G2A, PLA2G4F, PLAAT1, PLAAT4, PLCB1, PLCB2, PLCH1, PLCXD3, PLD5, PLD6, PLEK, PLEKHB1, PLEKHG1, PLPP4, PLSCR1, PLXNC1, POC1B, POU5F1, POU5F1B, PPARGC1A, PPM1H, PPP1R14C, PRF1, PRKAG2, PRKCQ, PRKX, PRND, PROM1, PROM2, PRR15, PRR15L, PRSS12, PSPH, PTGES, PTGS1, PTGS2, PTPRCAP, PTPRO, PTPRR, PVRIG, PXK, PXMP4, PYCR1, QPRT, RAB11FIP4, RAB15, RAB20, RAB25, RAB33A, RAB38, RAC2, RAMP2, RAMP3, RANBP17, RASGRP1, RASL11A, RASSF4, RECQL5, REPS2, RGMB, RGS16, RGS7, RGS7BP, RHBDL1, RHOD, RIMKLB, RIN3, RIPOR2, RIPOR3, RNASE4, RNASE6, RND3, RNF125, RNF183, RNF39, RRAGD, RSPO3, RTP4, RUBCNL, RYR3, S100A9, S100P, SAMD13, SAMD3, SAPCD2, SASH3, SCGB1D2, SCGB1D4, SCGB2A2, SCNN1G, SCP2, SDK2, SEC14L1, SEMA3G, SERINC5, SERPINA5, SERPINB9, SERPING1, SERTAD2, SESN3, SFTA2, SH2D4A, SH3BGRL2, SH3RF2, SH3YL1, SHMT1, SIDT1, SIGLEC14, SIRPA, SIT1, SIX2, SLAIN1, SLAMF6, SLAMF8, SLC15A2, SLC15A4, SLC16A6, SLC1A1, SLC22A23, SLC22A4, SLC22A5, SLC23A3, SLC24A4, SLC25A29, SLC25A38, SLC26A3, SLC26A7, SLC29A2, SLC33A2, SLC39A14, SLC39A8, SLC40A1, SLC43A1, SLC44A3, SLC46A2, SLC4A7, SLC6A12, SLC7A1, SLC7A4, SLC7A7, SLC9A2, SLCO3A1, SLCO4A1, SLCO4C1, SLPI, SMAD9, SMTN, SNCA, SNTB1, SNX10, SNX29, SNX30, SOCS3, SOD2, SORBS2, SORD, SOX17, SOX7, SP140, SPAG4, SPDEF, SPIN2B, SPINK2, SPINK8, SPINT3, SPTBN2, SQLE, SRARP, ST3GAL5, ST3GAL6, ST6GALNAC1, STAB1, STEAP4, STK39, STX11, STX18, STX19, STXBP6, SULT1C2, SULT1E1, SULT2B1, SVOPL, SYBU, SYCE1L, SYNJ2BP, SYTL1, TAFA2, TAGLN, TAMALIN, TAP2, TAS2R1, TBXAS1, TCEA3, TCN1, TEAD4, TENT5B, TESMIN, TFCP2L1, TFPI2, TGFB2, TGM2, THBD, THBS1, THBS2, TIGD2, TIMP3, TINAGL1, TLCD4, TLE1, TLE2, TLN2, TLR5, TLR7, TM4SF4, TM7SF2, TMC5, TMED6, TMEM132A, TMEM132C, TMEM139, TMEM140, TMEM144, TMEM154, TMEM184A, TMEM37, TMEM45B, TMEM61, TMPRSS13, TMTC2, TNF, TNFAIP2, TNFAIP6, TNNC1, TOX3, TPD52L1, TPSAB1, TPSB2, TRAF3IP3, TRAK1, TRIB3, TRIM2, TRNP1, TRPC6, TRPM6, TRPV2, TSC2, TSC22D3, TSPAN1, TSPAN13, TSPAN15, TSPAN33, TSPAN8, TSTD1, TTC21A, TTC39C, TUBA4A, TUBB6, TXNDC16, TYMP, TYROBP, UBASH3B, UCK2, UGT1A6, ULK4, UNC5A, UNC5B, UPK1B, USP53, VAV3, VCAM1, VGLL1, VGLL3, VNN1, VSIG4, VSIR, VTCN1, VWA8, WARS1, WAS, WFDC2, WHRN, WNK4, WWTR1, XDH, XK, YARS2, ZBED2, ZDHHC11, ZNF185, ZNF385D, ZNF589, ZNF611, ZNF662, ZNF750, ZSWIM4
Column: 12967_2025_6771_MOESM4_ESM.xlsx-TableS2-Unnamed_4

Genes (53): AASDHPPT, ABL1, ADAM17, ADAMTS8, ADIPOR2, APOL2, ARMC9, ASH2L, BAZ2B, BTBD10, CA12, CDC14B, CDC7, CDK11B, COQ4, CPE, CTBS, DCAF8, DOK5, EXT2, GRHL2, GRM2, HUS1, IPPK, LRRC42, LRRC8D, MECR, MEX3B, MFSD6L, NGLY1, NOC4L, NTRK3, NUP93, PARP1, PDSS2, PEPD, PER1, PHF20, PIK3C2B, PLA2G4F, PTPRG, RCN1, RFC1, SAP30L, SHISA3, SNAPC1, SNX30, SPTLC1, TBC1D19, TMEM184C, TMEM25, UNC119, WDR47
Column: 12967_2025_6771_MOESM5_ESM.xlsx-Sheet_1-Table_S5_The_filtered_RIF-related_gene_set; 12967_2025_6771_MOESM5_ESM.xlsx-Sheet_1-Unnamed_1

Genes (1762): A2ML1, AAAS, AASDHPPT, ABCA9, ABCD1, ABCG1, ABHD11, ABHD14B, ABL1, ACADVL, ACBD5, ACP6, ACSL4, ACSL5, ACSM1, ACTA2, ACTG1, ACTR5, ACVR1, ACVRL1, ADAM17, ADAMTS16, ADAMTS17, ADAMTS6, ADAMTS8, ADAP2, ADD3, ADIPOR2, ADISSP, ADK, ADORA1, AEN, AFG2B, AFMID, AGL, AGPS, AGR2, AGTRAP, AIFM2, AIMP1, AK4, AKAP19, AKIP1, AKR1B1, ALDH16A1, ALDH18A1, ALDH1A3, ALDH3B2, ALG13, ALG3, ALG6, ALOX12, ALOX5AP, ALPK1, AMD1, AMN, AMPD2, ANGPTL1, ANGPTL2, ANK3, ANKDD1A, ANKRA2, ANKRD29, ANKRD35, ANKRD53, ANO10, ANO4, ANXA11, ANXA3, AOC3, AP1M1, AP1S3, AP3M2, APAF1, APBB1IP, APBB3, APEX2, APH1B, APLNR, APOBEC3C, APOBEC3F, APOL2, APOL4, APOL6, ARF1, ARFGAP1, ARFGAP3, ARHGAP21, ARHGAP22, ARHGAP29, ARHGAP31, ARHGEF10L, ARHGEF15, ARHGEF26, ARHGEF3, ARID5B, ARL4D, ARLN, ARMC9, ARNT2, ARPC1B, ARRB1, ARRDC1, ARRDC3, ARSA, ARSB, ARSJ, ARTN, ASAH1, ASAP3, ASH2L, ASPHD2, ASPSCR1, ASRGL1, ASS1, ASTN2, ATAD2, ATF5, ATG16L1, ATG5, ATG7, ATL2, ATMIN, ATN1, ATOH8, ATOX1, ATP10A, ATP1A1, ATP2B2, ATP6V0B, ATP6V0E2, ATP6V1B2, ATP6V1G1, ATP6V1H, ATXN7, AVPI1, AXIN1, B2M, B3GALNT2, B3GAT3, B4GALT4, BAALC, BACE1, BACH1, BAD, BAG4, BAG5, BAIAP2, BAIAP2L1, BARD1, BARX2, BATF2, BATF3, BAZ2B, BBS12, BCAS1, BCDIN3D, BCL10, BCL2, BCL2L10, BCL2L12, BCL9, BDH1, BHLHE40, BHLHE41, BICD1, BIRC3, BLCAP, BLOC1S1, BMP2K, BNIP3L, BOLA1, BPHL, BRF1, BROX, BST2, BTAF1, BTBD10, BTBD6, BTD, BTN3A1, BTN3A2, BTNL9, C10orf95, C12orf75, C12orf76, C18orf32, C19orf53, C1QTNF6, C1orf122, C1orf174, C1orf21, C1orf216, C2CD2, C5orf15, C6orf47, CA11, CA12, CA13, CA8, CADM1, CADM4, CAMSAP1, CAP2, CAPNS1, CAPS, CARD10, CASP8, CASP8AP2, CBLC, CBLN1, CCDC102A, CCDC106, CCDC117, CCDC12, CCDC127, CCDC152, CCDC159, CCDC3, CCDC7, CCDC85C, CCDC89, CCDC93, CCNY, CCT5, CD164L2, CD177, CD2, CD248, CD2AP, CD2BP2, CD37, CD40, CD52, CD74, CD81, CD8A, CDAN1, CDC14A, CDC14B, CDC26, CDC42EP2, CDC42SE1, CDC5L, CDC7, CDCA8, CDH11, CDH2, CDH3, CDK11B, CDK13, CDK16, CDKL5, CDKN2AIP, CDKN2B, CDKN2C, CDR2L, CDS1, CDS2, CEL, CELF2, CEP135, CEP19, CEP70, CERK, CERS4, CES4A, CHAMP1, CHCHD3, CHD1L, CHEK2, CHERP, CHID1, CHKA, CHKB, CHLSN, CHMP2A, CHMP3, CHODL, CHORDC1, CHP2, CHST1, CHST10, CHST7, CIB2, CILP, CIMAP1B, CISD1, CISD2, CITED4, CKB, CKMT2, CLASP1, CLDN10, CLDND1, CLEC3B, CLMN, CLNK, CLSTN2, CLTCL1, CLU, CMAS, CMTM6, CNDP2, CNFN, CNOT7, COASY, COBL, COG7, COL12A1, COL18A1, COL1A2, COL7A1, COMMD2, COMMD5, COPS7B, COPZ1, COQ4, COQ7, CPE, CPEB4, CPSF4, CPT1A, CPZ, CRADD, CREB3L1, CREBL2, CRIP1, CRIP2, CRKL, CRYL1, CRYZ, CSRNP1, CSRP2, CST3, CTBP1, CTBS, CTDNEP1, CTDSP1, CTNNA2, CTNNAL1, CTPS2, CTR9, CTSC, CTSS, CUL2, CWC27, CWF19L2, CWH43, CXCR4, CYB561D2, CYB5A, CYB5D2, CYB5R2, CYP20A1, CYP26A1, CYP2C9, CYP2J2, CYP3A5, CYP4V2, CYS1, CYTH2, DAAM1, DAPK2, DARS2, DAZAP1, DBI, DCAF17, DCAF8, DCDC2, DCP1B, DCPS, DCTD, DCUN1D3, DCXR, DDOST, DDX39B, DDX5, DDX51, DDX56, DEAF1, DEGS2, DENND2C, DENND4A, DEPTOR, DGKD, DHPS, DIMT1, DIS3L, DISC1, DLAT, DLG5, DMAP1, DNAH10, DNAJA1, DNAJB12, DNAJB13, DNMT1, DNMT3A, DNTTIP2, DOCK5, DOCK8, DOK5, DORIP1, DPAGT1, DPH3, DPM1, DPP4, DPY19L3, DPYSL4, DRAM1, DRD4, DTNB, DTYMK, DUOX1, DUOX2, DUOXA1, DUS1L, DUSP11, DUSP16, DUSP7, DUSP8, DYNC1LI2, DYRK1B, DYSF, E2F3, EAF2, EARS2, EBF1, ECHDC2, ECI2, EDNRA, EDNRB, EFEMP1, EFNA5, EFR3A, EGFLAM, EGLN1, EHD1, EHD3, EHD4, EHHADH, EIF2AK3, EIF2AK4, EIF2D, EIF3C, EIF3G, EIF4A3, ELK3, ELMO3, ELN, ELP3, EMD, EMILIN3, EML1, EML4, ENHO, ENPP2, ENPP3, ENTPD2, ENTPD3, ENTPD8, EPB41, EPB41L1, EPB41L4B, EPDR1, EPHB2, EPHB3, EPS15, ERCC1, ERCC5, ERMP1, ERP27, ERP44, ESRP2, ESRRA, ETS1, ETS2, ETV7, EVC, EVL, EXOC2, EXOSC2, EXT2, F10, FAABTP, FADD, FAHD1, FAIM, FAM110A, FAM110C, FAM120B, FAM151B, FAM171A1, FAM171B, FAM174B, FAM177A1, FAM193A, FAM3A, FAM3C, FAM50A, FAM53B, FAM53C, FAM76A, FAN1, FANCE, FARP1, FARSB, FAT1, FBRS, FBXL20, FBXL5, FBXO27, FBXO28, FBXO32, FBXO42, FBXO48, FBXW2, FBXW4, FBXW9, FCGR2A, FEN1, FER, FERMT2, FGL1, FGL2, FHL2, FIG4, FILIP1, FILIP1L, FITM2, FKBP5, FLYWCH1, FMO5, FNBP1, FNDC3B, FOXA2, FOXD2, FOXO3, FRAT2, FRMD4A, FSD1, FSD1L, FSTL3, FTH1, FUCA1, FXYD2, FXYD4, FYCO1, FZD10, FZD4, FZD5, GAD1, GADD45A, GAL, GALM, GALNT11, GALNT3, GAPDH, GARNL3, GART, GAS6, GATA3, GBP5, GCKR, GCNT2, GDE1, GDI1, GDPD3, GGA3, GGT1, GGT6, GHITM, GIMAP1, GJA1, GLCE, GLIPR1, GLIS3, GLRX, GLT1D1, GMPR, GNA13, GNAI1, GNAI2, GNAL, GNAO1, GNAQ, GNAS, GNB1L, GNB5, GNPDA1, GNS, GOLGA3, GOLGA5, GOLGB1, GOLM1, GOLPH3, GOLPH3L, GPR160, GPR173, GPRC5B, GPRC5C, GPT2, GPX2, GRAMD1A, GRB10, GREB1, GREB1L, GRHL2, GRM2, GSK3A, GSN, GSTK1, GTPBP2, GTPBP8, GUCA1B, GYS1, HADHB, HAPLN2, HAPSTR1, HAS3, HAT1, HAUS4, HAVCR2, HCFC1, HDAC1, HDAC3, HDHD3, HDX, HEATR5A, HEBP2, HES5, HEY1, HGD, HINT1, HIPK3, HKDC1, HLA-A, HLA-DMA, HLA-DOB, HLA-F, HMOX2, HNRNPA0, HOMER1, HOMER2, HOMER3, HOMEZ, HOOK1, HOXB5, HPCAL1, HPRT1, HPS5, HPX, HS3ST1, HS6ST1, HSD11B2, HSD17B2, HSDL1, HSF1, HSPA13, HSPA1L, HUS1, HYDIN, IAH1, IDH1, IFFO2, IFIT3, IFNGR1, IFT52, IGF1, IGF2, IGFBP3, IGFBP7, IGSF9, IL17RD, IL18, IL1R2, IL20RA, IL21R, IL32, ILF2, IMPA2, IMPACT, ING4, INPP4A, INPPL1, INSIG2, INTS7, IPPK, IQCC, IQSEC1, IRF1, IRF8, IRS1, ISG20, ISOC2, ITGA9, ITGAL, ITGB5, ITGB7, ITGBL1, ITIH4, ITM2C, ITPR2, IWS1, IYD, JAZF1, KANK2, KAT2B, KBTBD6, KCNH3, KCNK13, KCNK5, KCNMB4, KCNN3, KCNQ1, KCTD17, KCTD5, KDM6A, KDR, KHDRBS3, KIAA0232, KIAA2013, KIF18B, KIF2C, KIF5B, KIFC2, KLF12, KLF9, KLHDC8B, KLHL12, KLHL3, KLHL35, KLHL9, KLK10, KPNA4, KPNA6, KRR1, KRT19, KRT8, L3MBTL4, LACTB2, LAMA3, LAMA4, LAMC1, LAMC2, LAP3, LAPTM4A, LAPTM4B, LARP1B, LARP4, LAT, LCN12, LCOR, LDLRAP1, LEO1, LGI4, LIAT1, LIF, LIG1, LIMA1, LINGO2, LINGO4, LIPA, LITAF, LLGL1, LLGL2, LMAN2, LMBRD2, LMLN, LMNB2, LMTK3, LNX1, LNX2, LOXL4, LPAR1, LPAR3, LPAR5, LPCAT2, LPIN1, LRFN1, LRP6, LRRC1, LRRC10B, LRRC26, LRRC31, LRRC41, LRRC42, LRRC71, LRRC8D, LRRFIP1, LSG1, LSM10, LSM12, LTBP2, LUZP1, LXN, LY6E, LYN, LYPLA1, MAD2L1BP, MAEA, MAGED1, MAGT1, MAN2A1, MANSC1, MAP2K1, MAP2K3, MAP2K4, MAP2K6, MAP3K1, MAP3K12, MAP4K3, MAP6, MAPK8IP1, MARCKSL1, MAST2, MAT2B, MATN2, MBD3, MBD4, MBOAT2, MBOAT4, MCAM, MCC, MCCC2, MCEE, MCM4, MCM5, MCU, MDM2, MECR, MED11, MED12, MED18, MED28, MERTK, MEST, METAP1, METTL2A, METTL4, METTL9, MEX3B, MFAP1, MFAP4, MFF, MFHAS1, MFSD6, MFSD6L, MGST2, MIEN1, MINPP1, MIPEP, MKLN1, MLC1, MLLT11, MMD, MME, MMEL1, MMP15, MMP7, MOB2, MOB3C, MOCS1, MON2, MORC4, MORF4L2, MPHOSPH10, MPHOSPH8, MPP7, MPPE1, MPZL2, MREG, MRGPRF, MRPL3, MRPL33, MRPL55, MRPS12, MRPS14, MRPS34, MRPS35, MRPS5, MSI2, MSRB3, MT1E, MT1F, MT1G, MT1H, MT1M, MT1X, MTCH2, MTFP1, MTMR1, MTR, MTRF1L, MUC1, MYL9, MYLIP, MYO1F, MZF1, NAA16, NAA38, NAA60, NADSYN1, NAGA, NANOS3, NAT9, NAV3, NBEAL2, NCF2, NDE1, NDRG2, NDRG4, NDUFB3, NDUFS2, NDUFS4, NDUFV3, NECAB3, NECAP2, NEIL1, NEIL2, NEK1, NFAM1, NFAT5, NFIA, NFIB, NFIC, NFXL1, NFYA, NGLY1, NHERF2, NHLRC4, NINJ1, NIPAL1, NKAIN3, NLGN3, NLN, NMB, NMI, NMNAT1, NMRAL1, NMT1, NMT2, NOC4L, NOL3, NONO, NOP10, NOS1AP, NPAS1, NPAT, NPC2, NPDC1, NPHP4, NPTX2, NQO1, NR1H2, NR2F6, NR4A2, NRARP, NRXN3, NSDHL, NSFL1C, NT5DC3, NTN5, NTRK2, NTRK3, NUDT16, NUDT22, NUDT4, NUFIP2, NUP107, NUP153, NUP62, NUP93, NUPR1, OAS1, OFD1, OGN, OGT, OPTN, ORAI2, OSBPL10, OTUB2, OTUD1, OVOL1, OXT, PACSIN2, PADI1, PAG1, PAIP2B, PAK4, PAK6, PAMR1, PAN2, PANK2, PANK4, PANX1, PAPPA, PAPSS2, PARM1, PARP1, PARP16, PARP3, PARP6, PARP8, PARVA, PARVB, PARVG, PAX2, PBXIP1, PCBD2, PCDHB11, PCDHB2, PCDHB5, PCGF5, PCLO, PCNA, PCP2, PCSK6, PCYT2, PDCD10, PDE4B, PDE5A, PDE9A, PDGFC, PDHB, PDIA5, PDP2, PDSS2, PDZD2, PEA15, PEBP4, PEF1, PEMT, PENK, PEPD, PER1, PEX11G, PFAS, PFKM, PGBD2, PGD, PGM2, PGRMC2, PHB1, PHF1, PHF19, PHF2, PHF20, PHLDA3, PHLDB3, PI15, PICK1, PIGC, PIGK, PIK3C2B, PIKFYVE, PINX1, PIP5K1B, PISD, PIWIL2, PJA1, PKD1L2, PKDCC, PKP4, PLA2G15, PLA2G4F, PLA2G6, PLAU, PLAUR, PLCB1, PLCG1, PLCL1, PLCXD3, PLD6, PLEKHF1, PLEKHG1, PLEKHH3, PLEKHJ1, PLIN2, PLIN4, PLLP, PLP2, PLSCR1, PLXNA4, PM20D2, PMM1, PNKD, PNMA1, PNMT, PNP, PODN, PODNL1, POLD1, POLE3, POLH, POLM, POLR1E, POLR3C, POLR3E, PON2, POPDC1, POU5F1, PPARD, PPCDC, PPFIA2, PPIC, PPM1H, PPM1L, PPM1M, PPOX, PPP1R12A, PPP1R13B, PPP1R13L, PPP1R14C, PPP1R1B, PPP1R36, PPP1R37, PPP1R3D, PPP2R2D, PPP2R3A, PPP2R5D, PPP2R5E, PPP4R1, PPP4R2, PPT1, PRDM1, PRDX3, PRELID1, PRKAB1, PRKAG2, PRKCE, PRKCI, PRKD1, PRKD2, PRKX, PRMT2, PROM1, PROS1, PRR15L, PRR5L, PRRC2A, PRRT3, PRTG, PSMC1, PSMD5, PSRC1, PTCD1, PTDSS2, PTGER1, PTGER2, PTGES2, PTH1R, PTK2, PTK6, PTK7, PTN, PTP4A2, PTPN7, PTPRG, PTS, PUF60, PURA, PXMP4, PYGL, PYY, QPRT, QSOX2, R3HDM2, RAB11FIP3, RAB12, RAB15, RAB20, RAB21, RAB25, RAB2B, RAB31, RAB33A, RAB36, RAB6A, RAB9A, RABEP2, RABGGTA, RAC3, RACGAP1, RAD1, RAD21, RAD23A, RAD50, RAD52, RAE1, RAI14, RALGDS, RAMP2, RANBP17, RAP1A, RAP1B, RAP1GAP, RAPSN, RASA3, RASAL1, RASGRP1, RASSF4, RBAK, RBBP7, RBBP8, RBKS, RBM10, RBM12B, RBM3, RBPMS, RCAN1, RCHY1, RCN1, RDH10, RECQL5, REEP6, REL, RELB, RELT, REPS1, RER1, RERG, RFC1, RFK, RFX5, RGMB, RHBDD3, RHOBTB1, RHOBTB3, RHOD, RHOT1, RHOU, RIC8B, RILPL2, RIMBP2, RINL, RIT1, RMI2, RMND1, RMND5A, RNASEL, RND2, RNF10, RNF114, RNF126, RNF13, RNF135, RNF181, RNF183, RNF207, RNF34, RNF38, RNPEPL1, RORA, RORC, RPF2, RPL31, RPP25, RPS12, RPS19BP1, RPS5, RPS6KA3, RPS6KC1, RPS9, RPUSD1, RPUSD4, RRAGB, RRAGC, RRAGD, RSAD2, RSPO1, RSU1, RTN4, RTN4IP1, RTP4, RWDD2A, RXFP1, RXRB, RYR2, RYR3, S100A11, SAE1, SAFB2, SALL2, SAMD10, SAMD5, SAMD9, SAP30L, SAR1B, SARDH, SCAF4, SCAF8, SCARB1, SCCPDH, SCGB1D2, SCGB1D4, SCIN, SCNN1A, SCNN1D, SCPEP1, SCRN1, SCUBE1, SCUBE2, SDHC, SEC14L1, SEC24B, SEC31A, SEC62, SECISBP2, SEMA3F, SEMA4D, SEMA6B, SEMA7A, SENP1, SERHL2, SERPINA5, SESN3, SETBP1, SF3A1, SF3B3, SFRP1, SFT2D1, SGCE, SGK2, SGSM3, SGTA, SH3BGRL3, SH3BP5, SH3GLB2, SH3RF2, SHARPIN, SHC1, SHE, SHISA3, SHISA5, SHPK, SHROOM1, SHROOM2, SIAE, SIDT1, SIGIRR, SIK3, SIRAL1, SIRAL2, SIRT1, SIRT6, SKIC2, SKIC8, SKIL, SLAIN1, SLC15A2, SLC16A1, SLC16A2, SLC16A4, SLC16A6, SLC1A1, SLC1A4, SLC1A5, SLC20A1, SLC22A14, SLC22A4, SLC22A5, SLC24A1, SLC25A10, SLC25A11, SLC25A17, SLC25A26, SLC25A38, SLC25A42, SLC25A48, SLC27A3, SLC29A3, SLC2A4RG, SLC30A2, SLC30A4, SLC31A1, SLC31A2, SLC36A1, SLC37A1, SLC37A4, SLC39A14, SLC39A6, SLC40A1, SLC43A1, SLC45A1, SLC46A2, SLC48A1, SLC4A7, SLC50A1, SLC67A1, SLC75A1, SLC7A1, SLC7A4, SLC7A7, SLC7A8, SLC8A1, SLCO3A1, SLIT2, SLIT3, SLK, SMAD3, SMAD9, SMARCA5, SMS, SMUG1, SMURF1, SNAP47, SNAPC1, SNN, SNRNP27, SNRNP40, SNUPN, SNX30, SNX6, SOCS2, SORBS2, SOX4, SOX5, SOX7, SP100, SP6, SPAG1, SPATA2, SPATA20, SPATA21, SPATA2L, SPDYA, SPOCK2, SPTLC1, SPTSSA, SQLE, SS18, SSC5D, SSH2, SSNA1, ST3GAL4, ST3GAL5, ST6GAL1, ST6GALNAC5, ST7, STARD3NL, STARD8, STARD9, STAT2, STEAP4, STK25, STK3, STK36, STK39, STK4, STRBP, STXBP2, STXBP6, SUDS3, SULT2B1, SUPT16H, SUSD4, SUV39H1, SUV39H2, SVEP1, SVIL, SYBU, SYNJ2, SYNPO, SYPL1, SYS1, SYT1, SYT2, SYT7, TACC1, TACC2, TAF13, TANC2, TAP1, TAP2, TARDBP, TATDN3, TBC1D19, TBCCD1, TBK1, TBP, TBX21, TBXA2R, TBXAS1, TCEAL4, TCF7L2, TCHP, TCP11L1, TEAD2, TEAD3, TEAD4, TEK, TEKT4, TES, TFAM, TFPI2, TGFA, THAP11, THAP2, THAP7, THEM4, THRA, THRB, THRSP, TIAM1, TIMELESS, TIMM8B, TIPARP, TJP1, TJP3, TLE6, TLR5, TM7SF2, TM9SF3, TMCO4, TMED3, TMED5, TMED8, TMED9, TMEM101, TMEM106B, TMEM120A, TMEM132C, TMEM134, TMEM138, TMEM139, TMEM141, TMEM144, TMEM175, TMEM18, TMEM184A, TMEM184C, TMEM185B, TMEM200A, TMEM205, TMEM25, TMEM54, TMEM61, TMEM63C, TMEM79, TMEM80, TMEM91, TMEM9B, TMT1A, TMTC3, TNC, TNFAIP3, TNFRSF11A, TNFRSF1B, TNKS2, TNNC2, TNPO1, TNRC6A, TNS3, TOB2, TOX2, TP53BP1, TP53BP2, TP53I3, TPD52L1, TPI1, TPRG1L, TPRN, TRABD, TRAF7, TRAK1, TRAK2, TRAM1, TREX1, TRIB2, TRIM14, TRIM25, TRIM26, TRIM52, TRIM8, TRIP6, TRMT2B, TRMT5, TRMT6, TRMT61A, TRNP1, TRPM4, TRPM6, TRPT1, TSC2, TSC22D1, TSC22D3, TSHZ2, TSLIG3C, TSPAN4, TSPAN8, TSPYL2, TTC21A, TTC21B, TTC27, TTC28, TTC38, TTC8, TTF1, TTF2, TTYH2, TUBA4A, TUBB4B, TUBD1, TXLNA, TXNDC16, TXNL4B, TXNRD3, TYSND1, TYW2, U2AF1, U2AF2, UAP1, UBE2D4, UBE2E2, UBE2G1, UBQLN2, UBQLN4, UBR1, UBXN2A, UBXN2B, UBXN4, UBXN7, UCK2, UHMK1, UMPS, UNC119, UNC5CL, UNG, UPK1B, UQCRC2, URGCP, USP1, USP21, USP38, USP6NL, USP8, UTP18, VAMP8, VEGFA, VEZF1, VKORC1L1, VMP1, VPREB3, VPS25, VPS37A, VPS37B, VPS37C, VPS37D, VPS4A, VPS8, VSIG10, VSTM4, WAS, WASF1, WBP11, WDR47, WDR5, WDR55, WDR62, WDR93, WFDC2, WFS1, WIPI1, WLS, WNK4, WRN, WSB2, WTIP, XDH, XPO4, XPO6, XRN2, XRRA1, XYLT2, YDJC, YEATS2, YME1L1, YPEL2, YRDC, YWHAH, YWHAZ, YY1AP1, ZBED3, ZBTB2, ZBTB20, ZBTB24, ZBTB49, ZBTB5, ZBTB7A, ZC3H11A, ZC3H4, ZCCHC14, ZCCHC17, ZCCHC2, ZDHHC11, ZDHHC12, ZDHHC13, ZDHHC24, ZDHHC7, ZFAND6, ZFPM1, ZFYVE26, ZHX2, ZMAT3, ZMYM2, ZMYND12, ZNF146, ZNF217, ZNF267, ZNF274, ZNF317, ZNF358, ZNF366, ZNF408, ZNF417, ZNF426, ZNF430, ZNF444, ZNF471, ZNF497, ZNF502, ZNF511, ZNF513, ZNF519, ZNF549, ZNF556, ZNF563, ZNF565, ZNF567, ZNF581, ZNF585B, ZNF589, ZNF607, ZNF618, ZNF628, ZNF662, ZNF669, ZNF704, ZNF718, ZNF736, ZNF737, ZNF746, ZNF750, ZNF786, ZNF79, ZNF791, ZNF821, ZNF829, ZNF841, ZNF846, ZNHIT1, ZNHIT2, ZRANB1, ZRANB2, ZSCAN12, ZSWIM1, ZSWIM3, ZSWIM4, ZW10, ZZZ3
Column: 12967_2025_6771_MOESM6_ESM.xlsx-RIF-I-Unnamed_1; 12967_2025_6771_MOESM6_ESM.xlsx-RIF-M-Unnamed_1

Genes (63): ABCB6, BAZ1A, BCAT2, BFAR, BSG, C2CD4B, CDK5RAP2, CDKN2B, CHI3L1, DCUN1D2, DNAJB2, DNASE2, EIF2S2, FKBP15, FOXQ1, GADD45B, GAL3ST1, GPS1, GRB2, GTF3C2, ING4, INPP4B, LIPG, LRRC59, LTV1, LYG1, MAPK11, MT2A, MTHFS, MUTYH, NAA50, NOL8, PA2G4, PAIP2B, PANK4, PEX11G, PGAM1, PHF20, PLEKHA7, PLEKHG3, POMGNT1, POP7, PUS7, RAB12, RAB17, RABAC1, RASSF4, RIMBP2, SCAMP3, SEC11C, SENP3, SPRY4, STT3A, SUV39H2, THAP7, TMEM134, TRAPPC1, U2AF2, UPP1, USP31, YIF1A, ZDHHC7, ZNF532
Column: 12967_2025_6771_MOESM7_ESM.xlsx-Sheet_1-Unnamed_2

Genes (19): AASDHPPT, ARHGEF15, BTBD10, CD52, FBLN5, FRAS1, GOLGB1, GRHL2, HOXB3, IL10RA, LYPD3, NAA60, NFIA, RAB40B, RASD2, RNF10, SESN1, SPATA21, TBX21
Column: 12967_2025_6771_MOESM8_ESM.xlsx-Sheet_1-Unnamed_2

Genes (14): ARLN, CD2BP2, CDK11B, CDKN2B, DCP1B, OAS1, PIK3C2B, PRRT3, SEMA7A, TBCCD1, U2AF2, ZC3H4, ZNF426, ZNF502
Column: 12967_2025_6771_MOESM9_ESM.xlsx-Sheet1-Unnamed_1

Paper: PMC12257665
